Paper: PMC8007926
Source: Rummagene, which extracts columns of genes from supplementary tables. Genes are given as human symbols even where the study used another organism, and not in the table's order.

Column: fgene-12-654865.nxml--AQPs
Caption: bacterial, viral, and parasitic infections. Expressions of AQPs in infectious diseases are summarized in **Table 2**  Regulation of expression of AQPs during infectious diseasesAQP1AQP2AQP3AQP4AQP5AQP6AQP7AQP8AQP9AQP10
Genes (10): AQP1, AQP10, AQP2, AQP3, AQP4, AQP5, AQP6, AQP7, AQP8, AQP9
